Paper: PMC9713371
Source: Rummagene, which extracts columns of genes from supplementary tables. Genes are given as human symbols even where the study used another organism, and not in the table's order.

Column: mmc2.xlsx-TableS1c-Unnamed_3
Caption: we identified 78,035 and 5503 edited sites in the Alu and Non-Alu regions respectively (**Table S1**)  Table S1. List of RDDs in AMLA) List of RDDs in TCGA-AML. B) List of exonic RDDs. C) Overlap of AML RDDs with Han.et al. 2015, related to STAR Methods and Figure 2
Genes (31): NEIL1, ANKDD1A, SLC38A6, NCSTN, DCAF16, PPIL3, FDPS, BLCAP, TROAP, ARHGAP8, ZNF397, NARF, ZNF587B, COG3, GRIA4, UTP14C, COPA, FLNB, AZIN1, FBF1, ZNF714, GRIA2, EEF1AKMT2, CDK13, IL12RB1, ACBD4, ZNF429, GRIK1, PODXL, TMEM230, TUBGCP2

Column: mmc6.xlsx-OL-with-edQTLs-Gene
Caption: extent of overlap of the rRDD. We found 27 (13.5%) of the 200 edQTLs (**Table S5**)  Table S5. Overlap of edQTLs with rRDD loci, related to STAR Methods
Genes (24): ANKRD28, MTHFD1L, ABCB10, PDE8A, PKD2, CDK10, CUX1, LYN, ENOSF1, LDLRAD4, DOCK2, SLC39A11, ZNF160, APOLD1, SPNS3, UBAP2, IBTK, RPL37A, PGPEP1, CNST, SOAT1, DGKG, GAS7, LYST

Column: mmc4.xlsx-Table_S3a-Gene
Caption: This led to the identification of 8725 RDDs that directly mapped to 2332 genes (**Table S3**)  Table S3. Regulatory RDDsA) List of RDDs recurrent in atleast 30 AML patient samples. B) Differential gene expression analysis between samples with and without an RDD. C) multiple regression analysis between degrees of editing and host gene expression levels taking age and sex as covariates (ΔGX ∼ ΔdRDD + Sex + Age). Regression coefficient and p-values are shown. D) List of Regulatory RNA-DNA differences (rRDD). E) Genes mapped to rRDDs. F) List of overlapping genes associated with rRDDs and upregulated genes in AML, related to STAR Methods and Figure 6
Genes (2211): ABAT, MARK3, ZNF587B, ZMYND11, SNX14, SDE2, TAF8, PCYT1A, ZNF875, MAP2K5, UGGT1, PKN2, ST3GAL4, OSBPL1A, XPNPEP3, FCF1, ITFG1, SH3BP2, RNF11, WARS1, INO80, FLOT2, RPL13, ACBD4, FBXL19, PRPF38A, ARHGAP9, CCDC125, TAF1, TRAPPC6A, PRTN3, RFX7, DLGAP4, TNFAIP8, DAP3, TTC19, UNKL, CTSA, NRF1, LUC7L, CUL1, WSB1, NUP98, FBXO34, ST3GAL1, SLC16A5, KAT6A, ASH2L, MYO19, NFKBID, S100Z, AKR7A2, CHID1, PDE5A, PLXNC1, LRCH1, STX12, WDR4, EIF3D, USP48, PGLS, RIT1, AFF1, ELP2, PPP1R12A, DOT1L, ARL1, ZNF611, ZNF143, KMT2E, SELENOF, C5orf15, PPP1R2, CPSF6, IDUA, PKD2, ENSA, UBR1, MTA1, NAA35, STX2, FAM222B, CD164, ZNF431, ANKRD33B, FBXL20, RPL22, GK5, EXD3, MAVS, ZC3H15, CA5B, HIPK3, MGRN1, RABEPK, FLT3, ZC3H4, SSBP2, CALR, AKIRIN2, ZNF581, PAK2, TPCN2, MATK, FNDC3A, CHD1, AP4S1, CELF2, RTN3, ARFGAP2, CTNNB1, WDR26, PLXDC2, VAV1, SPRYD7, RAC1, FCRL1, NPEPPS, LNPK, SEC61A2, ADNP, NCBP1, HPS4, MYH9, LPIN2, ILRUN, CERS2, XPO6, CELF1, LCOR, XRN2, MYB, L3MBTL1, INPP4A, ACACA, EBPL, ATAD2, DNAJA3, ANP32B, RB1CC1, ZNF33A, BRIP1, ZNF638, RANBP9, RPL28, TANGO2, GDI2, KDM4B, MTURN, RSRC2, SENP5, CCT6A, GBP4, PANK2, H2AZ2, LMF1, PREX1, TPP2, TRAF2, NSD2, SETDB2, PRKCB, BDH1, RABGAP1L, HNRNPC, ZNF124, STAU1, SNRNP40, TRPM7, USP33, TMEM168, KLHDC10, REV3L, HM13, C9orf40, EXOSC2, MAPK1IP1L, ARHGEF7, RAB7A, SNX2, IFT74, ABHD18, KANSL3, NLRP3, SEC31A, DICER1, COPA, GBGT1, MRPL52, ST3GAL2, SGTA, NDUFS3, MLLT10, DENND10, KAT8, ALG8, KLHL24, RERE, GPATCH2L, MAP2K2, NF1, STK10, CASP8, GSR, ZNF773, ZNF675, PCGF3, SUMO1, PGGT1B, RNF138, ACSF3, SLC35E3, RSPH3, KRCC1, GAK, ZNF562, PEX1, MIB1, INO80D, BLTP3A, PGAP2, ZBTB20, CDC14A, USP7, BPTF, PIK3CB, SPAG9, AFMID, CLASRP, UBE2R2, HSH2D, CIBAR1, RCBTB2, IP6K1, MROH1, OTUD5, CEP135, SNRPA1, CPSF7, ADHFE1, PTBP3, CNST, BKGD, ZC3H14, PEX14, TMEM165, ZNF169, IQSEC1, TTC17, PCMTD1, RPS20, AP2A2, ARIH2, RTCA, APOBEC3F, TADA2A, INTS2, ZBED4, SETD5, WDR33, FOXJ3, BCR, RPL27A, MLXIP, RYBP, ZNHIT3, AATF, UBE2B, ADA, LAT2, TNK2, ZBTB11, GUSB, FBXW8, TMEM192, RBM4, GPSM2, ZBTB37, PPP2R5A, SIK3, NSUN2, RRP12, WDR5, FADS2, GGNBP2, RPUSD4, GATAD2B, VPS13C, VAC14, PRKRIP1, MYO1F, DENND5A, STXBP5, ZNF814, GPBP1, ERMAP, RAP1B, CDS2, XAF1, SIN3B, RAP1GAP2, FANCA, RABEP1, ATP2A3, GRB2, MEF2A, ZNF429, CDC27, NONO, ZNF66, CAPN15, LAPTM5, NUFIP2, GFOD2, ZCCHC7, AK3, ZFC3H1, ACSL4, AGO4, UBASH3B, ILF3, ARK2N, APBB1IP, SLF2, PPIL3, MEF2D, CERS4, RNF145, DENND5B, ARID1B, SMARCA4, DCLRE1C, ERICH1, UBXN7, EPS15L1, SLC11A2, TOM1L1, LONP1, CDK12, POM121C, AGFG1, ZNF160, TMEM41B, RBM26, ZFAND3, MCRIP1, MKNK1, TYW5, AGAP6, TCF12, KCNQ5, NPLOC4, CDC42SE2, COQ4, ATXN3, SLC9D1, SH2D3C, RCC2, DDX55, LATS1, STEEP1, ZSCAN30, INIP, C2orf68, CNOT8, ADCK1, CYB5B, ZBTB16, TM7SF3, NOL9, FRMD4B, IRAK1BP1, OSBPL9, WDR83OS, FRMD8, ITPK1, NUP155, FOXK2, ABCC1, ZFAND6, ARHGAP25, ADD1, FBXO42, RPS6KA5, ELF1, ARHGAP35, GCLC, MVP, EMID1, ZNF84, RPRD2, OSBP, SERBP1, LUC7L3, RHOT1, RAB11FIP4, HECTD4, STIP1, ECHDC1, TFRC, RASGRP2, D2HGDH, CNPY3, PIP5K1A, UBA1, SLCO3A1, NOD1, ZBTB35, IRAK3, SAFB2, ZNF397, TMEM156, HECTD1, BRWD1, YIPF4, RICTOR, ITGA6, MPO, ZNF106, MDM2, ARHGAP15, URI1, PSMA5, NBPF11, DNAJC5, SULT1B1, DHDDS, FAR1, SASS6, TOP1MT, DIP2A, KYAT3, NFYC, NT5C3A, LRRFIP1, TMEM184B, STIL, DHTKD1, TERF2, TMEM68, SLC20A2, SPEN, ERGIC1, TIAL1, AUH, SPECC1, ANAPC16, TMCC1, SRP9, SPDYE3, SAFB, SLC33A1, SCLY, CCM2, ADPGK, UBAP2L, WDR88, CHST12, WDR48, NEIL1, ASB14, YTHDC1, CEP250, ARPC3, HDAC1, IQGAP2, SMAP2, GSE1, PDCD6IP, ADGRE5, RAB1A, F11R, STK35, SYAP1, TRIP4, ZC3H8, CENPP, CSF3R, CCNT1, CLIP2, RHOA, LPGAT1, ATF7IP2, ZC3H7A, ZNF701, METTL6, SPNS2, ZFP14, UBA2, TRMT13, YWHAQ, PPP2R1A, HDAC8, EP300, VPS29, FBXO46, FYN, TRIM17, CUL4A, GPATCH8, NDUFS1, SMG6, RC3H2, WDR20, RHEB, MRM1, STIM1, UPF2, ZNRF1, UBR3, ADAP1, TBC1D14, TMEM154, ATE1, SPN, SFI1, ZDHHC17, KIAA1143, ALPK1, TMEM91, MAP3K3, ACER3, TAOK1, RSBN1L, SIGLEC9, PCYOX1L, UBE2D3, RILPL2, EPB41, ARB2A, ZNF740, ZNF738, GART, BRCA2, ACSS2, TMOD3, GOLGA3, NFAM1, NCOA1, SMARCD2, H3-3A, KCTD13, CUX1, PLPP5, MED18, ETFDH, KPNB1, NMRAL1, NUDT13, FAM20B, ALDH3B1, ARHGEF1, MYO9B, TRAPPC8, SAR1A, PARP4, CLNS1A, SLC16A4, NCOR1, DOCK8, ATG16L1, EMILIN2, PRAM1, N4BP2, ZSCAN18, SEC13, SCAF8, TROAP, PTPRJ, VPS39, CTBP2, SELENOT, C6orf62, DDX6, HDHD5, SLC38A10, ATG2A, RAVER1, SAMHD1, EIF3I, USP20, POMZP3, ANAPC7, COX18, FBXW2, POU2F1, PPP3CC, PTPN18, CEP170, SRFBP1, HADHB, PPIA, PCCB, UBE2H, TNFSF10, LMNB1, SLC25A33, TEKTIP1, DHX30, ZNF652, NUDCD3, ZNF335, KIF2A, MFSD1, SLC31A2, DYM, METTL2B, GINS1, ZMYND8, SERHL2, ANKRD11, IKZF3, RAB10, BAD, ATG13, KLHL42, GCN1, STK38, PHLPP1, H2AC6, NR2C2, SMC1A, AMBRA1, ABCB10, TASOR, SAMD4B, METTL8, MON2, ZNF496, KIFC1, AZI2, RBM10, CDK13, ZNF714, PCNX4, PPP4R3B, APOBEC3A, FKBP3, PFDN5, NFIC, DDX59, DNAJC1, KCMF1, MIS12, ESRRA, DTWD2, TYK2, PPP1R21, SERINC3, LRCH3, ABHD3, CDK19, LARS1, HERC4, IGSF6, ERC1, RALGDS, NDUFV3, SRPK2, PDCD5, SMURF2, FNTA, NHERF1, GOLGA4, PKP4, RAF1, METTL22, PSMD4, PLPP1, ATAD1, NSD3, ZNF529, CNOT1, ZRSR2, FTCDNL1, RPAP2, ITGAL, NOP58, DNASE1, ATXN2L, LDLRAD4, ITPA, CSNK1A1, SHC1, MECP2, RABEP2, RAB2A, GAPVD1, PSMD1, SMARCC1, DENND4C, RPS13, MCUR1, IRAG2, CENATAC, CTSB, RBX1, PTPN1, HEXA, PIAS1, PPWD1, TAF3, DMTF1, GPN2, MED25, SCO1, EPDR1, BACH1, AGO2, MOB1B, TBL1XR1, UBE2K, ARFGEF1, R3HDM1, DNA2, FPGS, NDUFB7, PDE12, ABI1, SUPT6H, ZNF395, ARID4A, OGDH, ZNF253, DPY19L2, ZNF107, KNTC1, UNK, LRBA, CDC40, USP4, MRI1, RLF, PKNOX1, SLC2A3, CLEC2D, ARHGAP30, RANGAP1, RPS3A, TAOK3, LONP2, RNF220, TTC38, POGZ, CYBRD1, SPRYD4, SLC27A1, CNOT4, ZNF557, ANXA4, SPPL2A, ERP29, PPM1B, SRSF4, BCAS3, CPAP, PNPLA6, HINT1, PHF7, JMJD1C, DENND6A, DAPK1, GTF3C2, ZNF589, SOAT1, ANKRD28, ZBTB24, CCDC66, KMT5B, PPHLN1, MAP4, DHX34, SYMPK, TEC, PLAC8, DHPS, PSPH, ARSD, CSK, AP3S2, DDB2, PHF20, USF3, AKAP10, DNAJC11, TMEM63A, IGF2BP2, CARD8, SENP6, MFSD2A, RCC1, ATOX1, HERC1, ZNF609, POLR2G, SMC5, YME1L1, ABL1, PDSS2, FCHO1, DTX3L, ZXDC, GRK3, TRIM27, LMO2, WBP1L, MKLN1, ADAM17, ANAPC5, PUS1, ZMYM2, HSF1, STK4, SLX9, APOBEC3C, EHBP1L1, MYO5A, BNIP2, KLHL20, TKT, UBE2E1, CCNB1IP1, USO1, SLC20A1, NBDY, MED13L, DGKA, TSC22D4, THRAP3, LARP4B, VMAC, DENND4A, LSG1, DNAJB14, CLMB, HIP1, GNL3L, SUGT1, SPCS3, TYW3, PTPN12, HEATR5A, ATAD3A, DFFB, NCLN, PLSCR1, PNISR, XIAP, PTPRE, CD300A, KDM3B, POLA2, VPS37B, AHCYL2, GOLPH3, PDE3B, NEMP1, RIN3, MRPL30, RNF135, ERG, MLKL, DNAJB6, TRIM38, POU2F2, GNL3, TMEM131, ADAM15, MCTP1, SS18, CDK10, OSTM1, ZNF141, GRAMD4, ACYP2, ZNF623, NFE2L2, PRKCSH, CCNI, PDE7A, RHOH, PPIG, WDR83, SSH2, CLMN, SHOC1, DEXI, TGFB1, PPP1R12B, ITGB3BP, MORC2, SMYD4, SEC11A, ENDOV, AP2B1, PDIA3, MAPK8IP3, RBM39, CSNK2A1, RASSF1, ZNF761, ARHGAP17, IDH3A, ZNF276, PAIP2, CCDC57, NR6A1, ARRDC2, RPS6KA1, GFPT1, DCAF16, CLHC1, ASH1L, SNX4, METAP2, IQCB1, XPO5, S100PBP, COA4, SPIN1, ANXA9, PPP4R3A, CPNE1, CBY1, NUDT4, RPRD1A, FCGRT, ATP11A, LYN, HAUS8, NGLY1, TFE3, AP5B1, TOP6BL, MIS18BP1, GYS1, RAP2C, SLC25A43, LASP1, DNM1, SMPD4, MRPL22, DPEP2, YAF2, SANBR, RAB8B, EXOC6, CRLF3, TPST2, ARRB2, OSCAR, ST3GAL3, YY1AP1, HIPK2, SOS1, GABPB2, SPG11, GALNS, SZRD1, BPNT1, DCAF6, YJU2B, RPAIN, GNA12, PDPR, ZSWIM1, STRBP, BORCS8-MEF2B, SLFN11, HEBP2, DCAF1, FUBP1, FAM117A, CSTPP1, PIK3CD, ALG13, BRI3BP, GTF2I, PTRH2, NARS2, RBL1, METAP1D, EIF4H, RRM2, ZNF440, USP15, E2F3, ZNF337, PSMG1, SLC44A2, RUFY1, DRAM1, MAP2K1, PLCG2, UBE3D, KLHL23, LCP2, MAPK8, DOCK11, PALLD, TNPO3, ADGRE2, APPBP2, APOL1, NDUFA10, NIPBL, STYXL1, TNRC6A, ZMYM4, WASHC2C, CAMKK2, PLEKHG2, BLVRB, MAPK1, PHC3, GLMN, ZSCAN9, POLR3E, UBE2L3, SMG5, EIF3L, ADGRG5, GMPS, ANKIB1, RBPJ, CYRIB, TM2D1, MAML3, ST8SIA6, CEBPZOS, GRIPAP1, SRSF11, ESYT2, TRAK1, SCAF11, LSM14B, MCU, KANTR, IRAK4, PRICKLE1, FAM168A, ZNF780B, ZER1, TRUB2, FUBP3, RNF114, NUP153, SLTM, AKT2, CENPK, PLD3, RNPEP, RPS19, ADK, ANKFY1, RAPGEF1, PLCXD1, MADD, FBXO33, TUBB6, PEX26, HACL1, TMEM120B, TIMM50, ZP3, NCAPG2, CFDP1, SEC22A, ASXL1, ZSWIM6, UBAC2, HYCC2, SNRNP70, PTER, PRR14L, WNK1, TPCN1, CBFB, SGTB, RBL2, MAPK13, SLMAP, POLR1B, EFTUD2, ZNF790, LITAF, PISD, STAT5A, OLA1, ZNF292, NASP, RIF1, UHRF1, ZNF587, RPL7L1, SPNS3, CDC16, HPCAL1, ATAD5, XYLT1, RABGEF1, DESI1, ARRB1, LRRC47, TSC22D1, ATR, LYST, MAP7, GGA2, PARVB, ZNF621, LRRFIP2, CCND3, TGOLN2, NPM1, MCM4, TET3, ZDHHC7, PIKFYVE, DACH1, FNBP4, RSL1D1, NUP160, PBX3, CPPED1, ZNF850, VPS51, ARRDC5, FTO, GPR107, RFWD3, SLC25A29, CHEK2, LAIR1, VPS45, RPS15A, CSAD, PUM2, ANKRD13A, GATC, PIEZO1, SLC35A3, NANS, PSMB2, APOL6, RPL13A, IFNAR2, WDPCP, SLC35F5, CTC1, MIER3, DEAF1, SMCHD1, TNRC18, IFNGR2, DYRK1A, PIBF1, STAT1, PHF14, BAZ2B, FAF1, NLRC3, ATF2, ITGAX, TBC1D22B, DGKD, PHTF1, DNAAF9, AARS1, RALY, MBOAT7, C1RL, SNX29, NCBP3, LIN52, CBFA2T3, TRIM5, ZNF26, ZC3HAV1, ELMOD3, MBNL1, METTL14, ATP2B4, ZNF432, SLC38A9, PNPT1, CIITA, WDFY2, SLC38A12, BRD1, KLHDC4, ATP13A3, DNM2, TUBGCP2, CDA, GOSR1, BTBD9, CCDC88A, EML2, USP32, ING5, FHIP2A, RAB11FIP3, CHMP4B, KMT5A, NDUFC2, VPS4A, COX7B, PSMD7, IGFBP7, PLA2G12A, C8orf76, ARL15, WDR6, SRGN, ZNF148, ZDHHC20, TTC7A, NDUFB1, POLR2D, H6PD, EEF1D, RREB1, TAB3, HCLS1, PSTPIP2, FGR, ZFR, PTPN22, CPNE8, RPL15, ZNF316, TASOR2, PICALM, RMDN3, DPY19L4, SYNE3, ANK1, ATAD2B, KAT7, GIT2, GANAB, PIGU, DPH1, PPP6R3, GNPTG, CD247, SACM1L, STRN, DLG1, EP400, EPM2A, NARF, ZMYM5, CCDC9, WDSUB1, MCCC1, TBC1D5, GNAQ, NOL10, ZDHHC13, WASHC3, KCNAB1, SOD2, CMIP, DIP2B, IP6K2, ORAI2, ZNF559, TFCP2, FAM193A, UBR2, RBM47, EIF2S3, MRTO4, PACSIN2, HAVCR2, CHST11, TCHP, ELOVL5, ATPAF2, KATNBL1, ACOT11, SCARB1, RPL34, R3HDM2, RASSF3, ARIH1, KCNJ14, CD46, BRAP, FBXO11, SLC25A3, WDR90, TALDO1, RC3H1, NKIRAS1, NSUN4, RAB37, TPD52L2, PPA2, C20orf203, WDTC1, ATRN, MCM5, IQGAP1, TOMM70, SDHAF4, STK24, NUDT19, PRRC2C, CBR4, THEMIS2, NPIPB13, CALCOCO2, IKBKB, TFB1M, QRICH1, AKIRIN1, RAD51D, USF2, LRRC57, TCF7L2, SLC39A9, CERT1, NQO2, MARK2, NFX1, SH2B1, PACS1, POLR1D, NBPF12, PCBD2, ASAP1, RPS9, NT5C2, PPM1L, CUL3, DUSP18, GLG1, RASSF2, ZNF43, CCDC159, ATP2A2, ZNF283, MPV17, TERF2IP, FHIT, CTCF, GFI1, ODF2, DSN1, NUP50, RIGI, VPS53, ZNF83, YARS1, TFPT, RNF34, ATXN2, DHRS7B, MAPK14, ZNF101, FBXL4, KPNA6, CCDC47, DCAF7, HSPA9, SIRAL2, PHYKPL, COMT, ANKRD17, RPS29, RPF2, MED28, ITM2B, TAPBP, BRAF, KMT2C, CNN2, FAM149B1, AXIN1, RBP5, NFKB1, PHACTR4, NLRP12, BID, ZFYVE19, SPPL3, AFF4, ATG14, TBXAS1, SEMA4D, UBE4B, EDEM2, JAML, COPB1, SMU1, RPS6KB1, ZCCHC17, TMEM59, CD44, ZNF235, POLR1E, KLHL18, PITPNC1, KANSL1L, NPRL3, EFHC1, GNE, FNBP1, LUZP1, CLASP2, SH3BGRL, IDE, ORAI1, MOB3A, ATP8B4, AQP11, ZNF234, ARHGAP26, SPC24, UBE2J1, TMT1A, MVD, CCNYL1, TMEM50B, KTN1, DHFR, EMB, FOXN3, NAA38, GCNT1, ACO2, UBTD2, TPM4, CABIN1, SPTLC2, PAFAH1B1, PAN3, NUP58, PRRC2B, DNHD1, YPEL1, SCAI, GPCPD1, PLEKHM3, KLHL6, NCK1, HS2ST1, RAB12, UBXN4, PHAF1, YWHAE, IL17RB, DEPDC5, PFKFB4, EIF3J, NOP14, NUP43, ZNF280D, PTEN, SUFU, LYRM7, NEK6, ZBTB7A, RAD52, DARS1, ZNF320, FOXO3, NLRP1, HDLBP, NBR1, SLC26A2, ARID2, COX7A2L, TRIOBP, CHD9, SRPK1, RNPS1, AZU1, RAP1A, RBSN, LETMD1, INTS10, PDPK1, ANKMY1, ANPEP, PRMT7, POLE, TM9SF2, RCOR1, MRPL19, TRIM56, TSLIG3C, PRPF3, RAB44, GNG7, LIAS, AHR, MYO15B, AOPEP, ITGAE, NAA50, ZNF517, KRR1, TLK1, LRRC41, NFATC3, MICU2, MKRN1, UBAP1, UBE2G1, NBAS, UVRAG, SHOC2, NADK2, NAP1L1, MTHFD1L, COL23A1, ANXA6, SLC7A6, UQCC1, DHX57, SNX1, MTCH1, QPRT, DNAJC7, LZTS2, RESF1, KATNA1, SLC35E1, ETFRF1, COG3, RPN1, PHAX, ACAD10, GAS7, PDS5A, MORF4L1, NDFIP1, STT3A, RHBDF2, NDE1, CLEC2B, CYB561A3, PIK3R4, IPPK, SCFD1, MPHOSPH9, KCTD20, TRMT2B, AVL9, NUP54, NUCKS1, AGTRAP, ELL, SLC23A2, ELAVL1, SSR3, ZNG1B, PROCA1, ARPC2, OGT, ELANE, NEGR1, ELF2, SLC25A16, EIF2AK2, JARID2, FXYD5, SIPA1L3, CEP295, MDM4, DGKG, TECPR2, CENPC, TMEM170A, CRTC1, PTGS1, TXNDC15, SEC24C, G3BP1, TMED5, PLCB1, MAGT1, ZNF708, SORL1, SPG7, FLI1, CYTH1, KSR1, TNRC6B, IRF2, RSF1, KDM4A, MIER1, NSMCE2, SUGP2, CLIP4, CYP20A1, APOBEC3D, PNPLA7, ALS2, RBBP9, TXNL4A, SPIDR, TCP11L1, SLC24A1, ZNF251, BCL2, WAC, OIP5, SLC39A11, ANP32A, RNF38, TRIM24, TP53BP2, DOCK2, GLYR1, TIPE1, UVSSA, RBM28, PDP2, RBM23, DAP, SHARPIN, TSLIG1, ARID1A, SLC13A4, SLFN12L, ATRX, PPP1R16B, CLINT1, CHEK1, TRAF3, ANKHD1-EIF4EBP3, EIF4G3, CCAR2, UBE2D2, TOGARAM1, TIA1, ANKRD36, HLA-DOA, NSD1, KAT6B, RELA, NUP85, PSMD12, ADAM8, AFF3, PSPC1, DNAJC21, DNAJC24, WASF2, NIPAL3, LPP, MRE11, PPM1K, ZNF236, PELI2, PRKX, WDR31, GIGYF2, RBM14-RBM4, MICU1, RNF19A, ANKRD27, HNRNPUL1, REXO1, G2E3, EIF4B, ALG10B, ELMO1, GPI, SELENOO, NCOA3, BAZ1B, NR2C1, STAG1, ZNF439, RCSD1, ZNF254, LINGO3, SLC35E2B, ASPSCR1, LILRA2, RAB11FIP1, ATP2C1, RNF168, TBC1D2B, PDK1, RPS6KA3, HDAC5, SOS2, TRIM66, CKAP5, METTL16, PDXK, FEZ2, PLEKHM1, ZNF44, COTL1, GPR132, TRAF1, SMYD3, ZEB2, VTI1A, TACC3, ZNF69, PRORP, STARD3, GGA1, SDCCAG8, B3GAT3, WAPL, PM20D2, NEK9, ERV3-1, VKORC1L1, DGCR2, POLK, ZNF710, NFATC2IP, PABIR3, TRIP12, SH2B3, RAD1, AFTPH, PIK3C2A, CATSPER2, TOR1AIP2, HSPA4, ZNF417, PSD4, NAAA, UCK2, KANSL1, MAU2, NSUN3, PLBD2, C11orf58, NBPF3, CHD4, HAT1, APOOL, IBTK, SUOX, PGD, ATM, MTDH, PTBP2, RBM5, RPSA, ZNF264, ZFAND2A, DYNC2I1, TRIM26, TMPO, FAM111A, ATAD3B, SNAPC4, NVL, AP2A1, PSME4, PAAF1, CFLAR, MTCL2, PSPN, TRA2A, SSBP3, CSNK1G1, FASTKD1, GNA13, MAN2A2, ITGB2, RPL37A, ZMPSTE24, KIAA0930, TXNL1, PCNP, GBF1, SPATS2, NOM1, VPS41, CREBBP, DDX46, AUTS2, GRSF1, TIMM17A, SIL1, ZMYM1, SKAP2, ELP6, PCNX1, STX8, USP47, NPIPB4, BLCAP, EIF3M, GMFG, RNF24, FCHSD2, HOOK3, TMEM106A, HCK, STRN3, RAB2B, RBM6, PRKAR2A, ANKRD13C, MINDY2, BMP2K, PSEN1, CASP2, ATP6V1C1, KIF13A, METTL3, UBAP2, LAMTOR4, POLE2, SDF4, PPP2R5E, EEF2K, DIAPH2, STAG2, INPP5B, PCNT, WDR12, ANKDD1A, MBD5, SEL1L3, KLHL22, ANKS3, ENOSF1, APH1B, ETV6, LSM14A, LRRC23, THADA, RNF149, ZSWIM7, RAB27A, SNX12, AAK1, PDE8A, CTSS, PGPEP1, KCNAB2, P2RX1, SRSF10, USP45, SNAPC1, IFT25, ACYP1, WDR73, KDM6A, IL17RA, CCAR1, ARHGAP1, MEGF9, UBR5, PAFAH1B2, RFX1, ERO1A, MAFK, LRRC28, TXK, CAPRIN1, OSCP1, MPHOSPH8, SLC9A7, GAB3, CRK, MORN1, ITCH, CAPZA1, FOXP1, ANKRD10, CATSPERG, HNRNPR, RAB6A, MRNIP, BSDC1, EIF3A, CCT8, XPOT, DRC8, EXOSC6, PLEKHA5, IFI27L1, CDYL, CBFA2T2, SLC60A2, DPP8, PRMT3, MRPL20, AKR1A1, RNF7, SFXN2, FAR2, PIK3R5, SLC25A42, TTF2, METTL23, NRROS, ZNF586, PPIH, OPA3, PBRM1, INTS11, NAA30, KDM2A, TMTC4, NEMF, TMTC2, RCBTB1, PIK3CA, CAMK1D, ALDH6A1, XPO1, PARP15, ORC2, ADD3, PCMTD2, BIN2, SEH1L, ARID4B, ZNF737, INPP5D, ALKBH4, RBBP4, APOLD1, PPP1R37, THOC5, CNNM3, SLC3A2, SYCE2, MACF1, MCM3AP, ORMDL1, MAP4K1, SCAMP4, RNF130, ATG7, NSRP1, PPP5C, CDADC1, DCAKD, SCMH1, ZNF445, PHKA2, WWP2, TRIM65, ZNF333, TOR1AIP1, COG7, CAMTA2, SETD2, MEMO1, DAGLB, TSLIG3A, LY6G5B, LYRM2, SYNRG, PFKFB3, CD83, EML4, PTGES3, MEF2C, ATG12, GNB1, BTBD2, SDF2, PRDM2, UBP1, NBPF14, MTF2, MSI2, PAICS, OSBPL5, ZC3H7B, CERS6, CDC42, GYPC, LRRC37B, PEBP1, CCDC22, MAP3K2, TFDP2, RUFY3, DIDO1, MFN1, GLB1, REL, TRMT61B, RPL14, TMEM245, PTPRA, ZYG11B, GATAD2A, STAM, FOXK1, POM121, PGAM5, PLCD4, ZNF100, PITPNA, UQCRH, SDHC, NIBAN1, DENND3, WDR45B, HSPD1, DIAPH1, RPE, GON4L, VEZT, SEC63, TCF3, RNASEH2B, NCKIPSD, RPL23, MEAF6, PRIMPOL, TXNDC11, RIPK1, PCSK7, GABPB1, NRIP2, GNPTAB, ZNF398, NELFA, NUDC, DENR, SF3B3, NUCB2, FKBP5, RNGTT, EPS15, CASP10, ZNF346, TMEM181, SELENON, FAM228B, ZNF765, ADGRG1, SRP54, TMEM123, GPBP1L1, ALG11, ERCC3, RNF170, ZNF566, MEGF6, EIF3K, PCED1B, PSMD11, ARF4, NUP188, ANKH, PPP2R5C, SUZ12, NDOR1, CDK6, TAB1, CWF19L1, ARHGAP45, MPST, RARS2, SULT1A1, FAM120B, ZDHHC8, SNRPD3, ACTR10, SFT2D2, RNF4, FYCO1, PPP3CB, QPCTL, MED13, TRERF1, DEF6, MBTD1, C4orf36, CHKA, STX5, RUNX1, ACAP2, TEP1, PIK3AP1, MAP3K5, QTRT2, IL6R, MED15, PUM1, BIRC6, ARHGEF6, SLC12A6, SUMF2, CPT1A, NAP1L4, ZNF41, MAN2B1, MSRB3, WWOX, TRIO, B4GALT5, NOCT, SMG1, PTPN11, PDXDC1, PPP6R2, FBXO28, POLR2B, PSME3IP1, HP1BP3, PI4KA, PSMC6, DFFA, DDHD2, N4BP2L2, VMP1, MTMR3, SFSWAP, ICE2, DOCK5, ZNF8, MFSD11, CDK17, SREBF2, AKAP9, ST6GAL1, TRIM14, ZC3H18, CTPS2, FNDC3B, NUMA1, FAM13B, ARFGEF2, SLC25A53, LEO1, TRAM1, TMEM44, PABPC1, SERINC5, SYNJ2BP, STAT3, TPGS2, GSPT1, TXNRD2, HSD17B11, TUBA3D, TOMM40, YEATS2, CHP1, SIRT1, USP34, EIF2S2, PRDM10, RNF216, RASA1, HNRNPM, SCARF1, ITSN2, SCAMP2, POLG2, BAZ1A, PHF21A, REV1, BRF1, HELLS, PGS1, SLC12A9, NUF2, XRN1, SIRPB2, SYTL1, HIRA, ZFP64, NUMB, JAK3, PFDN2, STAT5B, AGO3, ZNF839, SUSD1, ELF4, P2RX4, DCTN4, SPI1, COPS4, TCFL5, DNMT1, SPCS2, LARP4, FAM234A, TTLL3, ISG20, ARID3B, POLR1A, SH3KBP1, SNRNP35, ADSS2, TTC7B, CEP95, EIF2B1, COG4, MPPE1, SETX, RPL37

Column: mmc4.xlsx-Table_S3d-Gene
Genes (309): TMEM44, GPR132, THEMIS2, CAMK1D, CYRIB, HIPK3, TBXAS1, PDXK, TAOK3, FAM228B, KIFC1, ZNF609, CPPED1, BRIP1, DRC8, IBTK, PLCD4, AGO4, NCLN, CASP2, ZNF440, RNF135, DOCK5, ST8SIA6, FADS2, BLVRB, PDE8A, ADD3, ZNF496, LYST, PHTF1, PACS1, CD247, FLT3, ILF3, RUFY1, TMTC2, IQGAP2, KIF13A, EMID1, KAT6A, SPECC1, ANKDD1A, SPC24, SERINC5, ZMYM5, SLCO3A1, GPI, ZFP14, ENOSF1, CHST12, MED15, ZER1, PRDM2, GPCPD1, ITGAX, MAP2K1, POLR2D, DDB2, RNF24, NAAA, STRBP, CLIP4, ZNF43, RAB11FIP1, OSBPL5, GAS7, FHIT, RABGEF1, HLA-DOA, SRPK2, AFMID, NSD1, ERV3-1, SMYD4, LCP2, MAN2A2, TFB1M, SPRYD4, FOXK1, DNAJC1, TEC, RAPGEF1, GALNS, ATR, PDE5A, SLC25A16, ST3GAL4, NFKBID, TXK, TUBA3D, ATP2C1, OSCAR, TCF7L2, SPTLC2, PGPEP1, AZU1, DAGLB, SSBP2, ZSWIM6, AUTS2, AAK1, PBX3, MKNK1, P2RX1, SPNS3, SOAT1, MEF2D, EMB, SFI1, C4orf36, NFATC2IP, DTWD2, AKAP10, SLFN12L, XAF1, DEXI, RNASEH2B, TNRC6B, GYPC, IQSEC1, TRIM5, DHTKD1, CDK10, LITAF, WDFY2, RAB11FIP4, SPIDR, ZMYND8, SLC16A5, S100Z, NBPF14, ZNF439, CHKA, ALG13, ZNF714, ZBED4, SAMHD1, CLIP2, WWOX, ITGAE, PLCB1, DNAJC5, RNF220, PRKCB, BMP2K, CPT1A, ACOT11, INPP4A, CERS4, DIAPH1, ZNF850, ANPEP, MEGF9, NLRC3, MYO1F, TMEM120B, PLXNC1, ARHGAP25, SLC39A11, TTLL3, AP2A2, GBGT1, ADAM15, NCAPG2, NLRP1, ZNF107, MPO, ZNF8, MSRB3, USP48, SLC11A2, ATF7IP2, AKIRIN2, FCHSD2, EXOSC2, CENPC, DPEP2, SLC2A3, DENND10, WDR90, ADGRE2, UBASH3B, ARHGAP26, SEL1L3, PTPRJ, APOLD1, MCTP1, ARRDC5, PGGT1B, TEP1, DHFR, SFXN2, ANAPC5, CLMB, RASGRP2, HOOK3, ZNF337, FNBP1, HCK, TIA1, MSI2, MFSD2A, ZNF66, ADAM17, MEF2A, PRKAR2A, HIP1, ITGA6, NDFIP1, GPATCH2L, RASSF2, ZNF234, WARS1, TFDP2, ZNF737, RCBTB1, TM7SF3, PTPN22, NEK6, YPEL1, TCF3, NFAM1, PKD2, PNPLA7, SLC12A6, RAP1GAP2, RBP5, AGTRAP, MEF2C, ZSWIM7, KSR1, SIRPB2, DSN1, ZNF710, FGR, RNF149, ABCC1, STAT5B, FBXO42, SPN, ZNF875, CNST, SPI1, WDR88, FOXP1, SMYD3, ATG7, KDM2A, NLRP3, TRMT13, IGF2BP2, PPM1K, TMEM156, CCDC125, CLEC2B, FNDC3B, GCNT1, NIBAN1, ZNF69, DNM1, NR6A1, ZNF160, EML2, ATP8B4, TPM4, DPY19L2, SLC25A43, MAFK, STIM1, NEIL1, AMBRA1, IL17RA, PLXDC2, MYO9B, LDLRAD4, ATP11A, KLHL18, USP4, MCU, RCBTB2, WDR6, ZSCAN9, CLASP2, ZNF431, ZSCAN30, CA5B, ZMYM1, TMT1A, CTSB, ANKRD27, ZNF586, GCLC, FCHO1, ALS2, RPS9, ARHGAP30, DMTF1, SLC9A7, CDA, ANKRD28, CIITA, RAB2B, GRK3, GFI1, GBP4, NFATC3, RPUSD4, SSH2

Column: mmc4.xlsx-Table_S3e-AAK1
Genes (308): RUFY1, DDB2, BRIP1, MAN2A2, CYRIB, NCAPG2, CLMB, PTPN22, ALS2, SLC11A2, NFATC2IP, ANPEP, NDFIP1, STAT5B, CAMK1D, TMEM156, GFI1, DRC8, IQGAP2, TM7SF3, FBXO42, SPTLC2, RNF149, SPC24, ARHGAP25, NAAA, OSCAR, IGF2BP2, TBXAS1, SERINC5, RAB11FIP4, ST3GAL4, FLT3, MED15, DHTKD1, RCBTB1, IBTK, ZNF160, SMYD3, ANKRD27, SLC25A16, FGR, EML2, SLC25A43, NIBAN1, FNDC3B, AP2A2, MEGF9, PKD2, ZNF875, ADAM17, TMEM120B, SLC2A3, WWOX, RAPGEF1, ATP11A, PLCD4, STIM1, STRBP, ATF7IP2, SPN, PNPLA7, PACS1, ZNF66, SLCO3A1, HCK, PHTF1, TAOK3, DNM1, USP4, RBP5, CCDC125, DMTF1, ITGAE, PGPEP1, GCLC, PLCB1, ENOSF1, CENPC, APOLD1, RASGRP2, PDXK, OSBPL5, NLRP3, ZNF496, HLA-DOA, PTPRJ, BMP2K, ANKRD28, MCTP1, NFAM1, SEL1L3, CERS4, MEF2C, ANKDD1A, ST8SIA6, RASSF2, CTSB, ZMYM5, RAP1GAP2, FOXK1, ALG13, GYPC, IQSEC1, ATG7, TMEM44, DPEP2, FNBP1, ZFP14, YPEL1, CPPED1, PDE8A, P2RX1, DNAJC1, SSH2, MFSD2A, ARHGAP30, WDR6, TRIM5, MYO1F, ILF3, CD247, FCHO1, ABCC1, DTWD2, ACOT11, PPM1K, MSRB3, WARS1, SSBP2, SFI1, CLIP4, GCNT1, THEMIS2, ERV3-1, ZER1, CHKA, NR6A1, ANAPC5, NFKBID, ZNF69, CASP2, TRMT13, ZNF8, DNAJC5, ZSCAN30, SOAT1, DHFR, GBP4, HIPK3, CLIP2, TXK, DPY19L2, NFATC3, DOCK5, MPO, RABGEF1, ZNF439, CHST12, ZNF431, AGO4, NSD1, ZSCAN9, MYO9B, TUBA3D, RAB11FIP1, NCLN, NLRC3, FADS2, DAGLB, SPIDR, RNF135, ARRDC5, C4orf36, KSR1, KIFC1, ZNF609, CPT1A, KIF13A, TTLL3, PGGT1B, RPUSD4, AKIRIN2, TFDP2, NEK6, TFB1M, WDR90, ZNF586, CA5B, CIITA, SIRPB2, RPS9, BLVRB, GRK3, ZNF710, GPATCH2L, SRPK2, PLXDC2, ZNF234, MSI2, WDR88, MAP2K1, AKAP10, WDFY2, LDLRAD4, LITAF, GBGT1, RNF24, TMT1A, DEXI, RAB2B, PRDM2, PDE5A, FCHSD2, PRKAR2A, EMB, AGTRAP, CDK10, GAS7, UBASH3B, DENND10, ZNF714, MCU, LCP2, KDM2A, GPI, TPM4, ZSWIM7, EMID1, HIP1, SLC39A11, IL17RA, GALNS, PBX3, PLXNC1, ZBED4, MAFK, INPP4A, SMYD4, ZNF737, ATP2C1, TEC, ZNF107, ZNF337, CLASP2, ITGA6, SPECC1, SPRYD4, CLEC2B, RNASEH2B, SLC9A7, EXOSC2, MEF2A, ZMYND8, MKNK1, CDA, FOXP1, ARHGAP26, KLHL18, RNF220, USP48, KAT6A, TCF7L2, ZMYM1, LYST, NLRP1, TNRC6B, ATP8B4, FHIT, AFMID, AZU1, SFXN2, ADAM15, SLC16A5, AUTS2, MEF2D, POLR2D, ITGAX, HOOK3, DIAPH1, GPR132, SPNS3, SLC12A6, ZNF440, S100Z, NEIL1, ADGRE2, ZNF43, ZSWIM6, TCF3, CNST, SPI1, SLFN12L, FAM228B, TIA1, NBPF14, XAF1, ATR, DSN1, PRKCB, AMBRA1, GPCPD1, ADD3, TMTC2, SAMHD1, ZNF850, RCBTB2, TEP1

Column: mmc4.xlsx-Table_S3f-ADAM17
Genes (30): CLEC2B, RNF135, RNF24, MSRB3, P2RX1, TBXAS1, FAM228B, GPATCH2L, C4orf36, ATP8B4, CPT1A, MAN2A2, ZNF496, ZMYM5, TEC, PHTF1, FLT3, RCBTB1, EMID1, DNM1, CNST, SLC16A5, TPM4, RPS9, PGPEP1, ST3GAL4, SMYD3, ANKRD28, CLIP2, ADGRE2

Column: mmc5.xlsx-TableS4a-Gene; mmc5.xlsx-TableS4b-Gene
Caption: have a significant association with 200 editing sites that are mapped to 163 genes (**Table S4**)  Table S4. edQTL associationA) List of top edQTL association (based on p value) of RDDs with a genetic variant within 100kb window. B) List of all significant edQTL associations of RDDs with a genetic variant within 100kb window, related to STAR Methods
Genes (103): CTSA, SLC20A2, LDLRAD4, DGKG, ST6GAL1, PDE7A, FCHSD2, ANKIB1, ATF7IP2, ADGRE2, RBM23, CNST, RPUSD4, FNBP1, ANKRD28, USP45, NOL10, S100PBP, MDM2, RAD52, ARHGAP25, SELENON, CPT1A, FOXK2, PDE8A, RAP1A, MON2, RPSA, PHF7, ZNF83, SENP5, DAPK1, VPS4A, ANKRD10, PTPRE, EIF4G3, RPAIN, SLC39A11, PPIH, LYST, ENOSF1, INPP5D, D2HGDH, UBE2R2, CSF3R, UBE2K, SEC13, ADSS2, NASP, CYRIB, MCM3AP, SNRPA1, DOCK2, PSME3IP1, CDK10, TUBGCP2, NSMCE2, SPCS2, RAP1B, UBE2D2, TSLIG3C, ZNRF1, PKD2, GAS7, CCND3, UBAP2, ABCB10, COMT, CUX1, AAK1, RPRD2, SYMPK, TNRC18, PPP6R2, RCSD1, RNF149, CD164, SPNS3, PIEZO1, FAM228B, APOLD1, ANAPC5, NCOR1, ZDHHC20, LRRFIP2, GNB1, ZFAND3, PRAM1, IBTK, P2RX4, LITAF, WDR33, SIK3, KCTD13, DYRK1A, MTHFD1L, HPCAL1, LYN, PSMD12, RBM26, H2AZ2, UBASH3B, ARID1A
